Paper: PMC7769380
Gene lists read by software from the paper's tables and supplementary files (Rummagene). Names were converted to human gene symbols, whatever the organism studied; row order is not kept.

Column: DataSheet_1.docx-1-gene_name; DataSheet_1.docx-2-RBP_name
Caption: , 20 lncRNAs implicated in cancer progression were screened out ( Figure 3A , **Supplementary Table 1**)  Click here for additional data file
Genes (7): FBL, IGF2BP1, IGF2BP3, LIN28A, LIN28B, NOP56, NOP58
